Paper: PMC11545104
Source: Rummagene, which extracts columns of genes from supplementary tables. Genes are given as human symbols even where the study used another organism, and not in the table's order.

Column: cells-13-01764.nxml-Table_4-Protein_Symbol
Genes (16): ADIPOQ, APMAP, C6, C8A, C8B, C8G, CAMP, CKM, CP, CPN1, ITPKB, MINPP1, MMP2, PIGR, PRG4, ROBO4

Column: cells-13-01764.nxml-Table_5-Protein_Symbol
Genes (13): ADIPOQ, AGT, ALCAM, APOB, APOM, BLVRB, HP, HYOU1, PCOLCE, PLTP, SAA1, SHBG, TFPI

Column: cells-13-01764.nxml-Table_6-Protein_Symbol
Genes (71): ACTN1, AGT, APOA4, APOA5, APOB, APOE, APOL1, APOM, ATRN, B2M, BCHE, C1R, C1S, C8B, C8G, CA1, CAPZB, CD93, CETP, CFHR1, CKM, CNDP1, COMP, CPN1, CPN2, CRP, CSRP1, ECM1, EFEMP1, F5, F7, F9, FCN3, FGL1, GC, GPX3, GSN, GSTP1, HPR, HYOU1, IGFALS, IL1RAP, ITIH1, ITLN1, LBP, LDHB, LPA, LYZ, MAN1A1, MASP2, MBL2, MYL9, NCAM1, NRP1, PCOLCE, PCYOX1, PI16, PON1, PON3, PRG4, PROC, PROZ, RNF123, SAA1, SAA2, SCGB3A1, SELENOP, SERPINA10, TFPI, TGFBI, VNN1

Column: cells-13-01764.nxml-Table_7-Protein_Symbol
Genes (23): AGT, ALCAM, APOA4, C1QA, CAVIN2, CCL18, COMP, CRP, F12, F13B, FGL1, HRG, ILK, ITGB1, ITIH2, LBP, MAN1A1, MYL12B, PCOLCE, SAA1, SAA2, TFRC, TIMP1
